Paper: PMC10046345
Source: Rummagene, which extracts columns of genes from supplementary tables. Genes are given as human symbols even where the study used another organism, and not in the table's order.

Column: biomedicines-11-00912.nxml--Symbol
Caption: mix (Agilent Technologies Inc.). The cDNA was used for RT-qPCR using the QuantiTect-primer assays (**Table 1**)  QuantiTect primer assays used for qPCRACTBBAXBCL-2Caspase3CD68FBXO32IL-1βIL-6MAO-AMAO-BMMP9MyogPAX7Ppargc1aPTGS2 (COX2)RER1SOCS3Sqstm1 (P62)TBPTNFαTRIM63(MuRF1)VEGFA
Genes (13): ACTB BAX CD68 FBXO32 IL6 MAOA MAOB MMP9 PAX7 RER1 SOCS3 TBP VEGFA
